Paper: PMC11655208
Source: Rummagene, which extracts columns of genes from supplementary tables. Genes are given as human symbols even where the study used another organism, and not in the table's order.

Column: Table2.xlsx-Mouse_data-Targets
Genes (98): ODC1, CACNA1D, SCN3B, GABRA4, ADORA1, NR1I3, APP, GSTP1, PDE1B, MTNR1A, CHRNB2, ADORA2B, TNNC1, PDE7A, CD274, HTR2A, HTR1A, KCNH1, GRIN1, MCHR1, SCN2B, SCN5A, CACNA1E, HCRTR2, BCL2, CACNA1C, PDE4B, PDE4A, GRIA3, HTR1B, CKS1B, BDNF, KCNH2, KCND3, GABRA3, ADRB3, CHRNA3, PDE3B, PDE5A, IL1B, SIGMAR1, CHRNA4, GRIN2B, DRD4, GABRQ, S100A4, GABRG2, SCN7A, GRIK1, NTRK2, PIK3CB, COMT, HDAC7, ADRA2B, GABRB1, ORM1, PDE6C, SCN1A, PDE9A, GRIA1, ACHE, ADRA1D, SCN9A, CACNB2, SCN3A, CALR, SCN1B, SCN4A, PDE4C, CALM1, CHRM2, NQO2, RORB, ADRA1B, SCN8A, AOC3, ADORA2A, ADRB2, ADRA1A, HGF, PDE4D, GABRE, PDE8B, HDAC10, GABBR2, NR1I2, CDKN1A, AR, HDAC9, PDE10A, CALY, PDE7B, HDAC6, ORM2, PRKDC, IMPA1, ADRB1, GLRA1

Column: Table2.xlsx-Human_data-Target
Genes (88): ACADSB, SCN4B, HDAC3, NFKB2, SCN5A, PDE8A, SLC18A2, KCNJ3, TNFAIP6, PIK3CB, GPT, GABBR1, MCHR1, PDE1C, ADRA2A, ADORA1, PDE10A, SIGMAR1, SLC6A1, GRIK5, CKS1B, NFKB1, HRH3, GSK3B, PDE4B, PDE8B, GRIK2, HDAC4, CACNA1D, PDE6B, PDE4A, PDE7A, PDE4D, PDE1A, HDAC6, CDKN1A, CA2, ESR1, S100A4, SCN7A, HDAC9, PDE5A, ODC1, CD274, CACNB1, ABAT, MAOB, HRH2, DRD4, PDE7B, AOC3, ADRA2C, BCL2, PDE9A, ADRB2, GRIA1, ADORA3, KCNH2, CA3, BCHE, CHRM2, NTRK2, GRIK3, PGRMC1, HDAC11, CALR, ADRA1B, HDAC5, GABRE, MAOA, CACNB2, TNNC1, PIK3CA, GLRB, CACNB3, CALM1, ITPR1, CACNB4, PPARD, PDE4C, GRIA2, HDAC8, NOS1, IMPA2, AR, HDAC10, CA4, ALDH5A1
